Gene lists read by software from the paper's tables and supplementary files (Rummagene). Names were converted to human gene symbols, whatever the organism studied; row order is not kept.

Genes (40): IFNAR1, MAPT, MPHOSPH8, F9, LMNB1, GRIN1, ERBB2, HSP90AB1, CYP2B6, MARCKS, PRKCE, PTPN12, S1PR1, PRKACA, ANXA1, MIP, PALS1, RET, IGFBP1, ELK1, ADD1, RGS1, FOXO3, GABRB2, INSR, CSN2, MAP2K5, STOM, PPP1R17, CACNA1C, FGFR3, MBP, MYL9, REL, DYRK1A, CACNA2D1, EGFR, FOXO4, HDLBP, FXYD1
Column: 41598_2022_14933_MOESM7_ESM.xlsx-Sheet1-Unnamed_5
Caption: fold-change greater than 0.5, indicating potential phosphorylation by AKT2 (Fig. 1e and Supplementary Table **S3**)  Supplementary Table S3

Genes (586): KIF23, LARP4B, EIF4G2, HERC6, CASC3, TTK, DDX17, CHAMP1, ATG2B, U2SURP, UBTF, CINP, YEATS2, BAZ2A, RBM5, NAT10, DDX5, VPS11, MIB1, MYOZ3, IPO11, PIP, MOV10, PNN, ARID2, FAM120C, NCOA6, NFAT5, TICAM1, MARS1, MYO5A, PABPC1, UPF2, PAPPA, RPS4X, EWSR1, FLNA, AP2A2, ZC3H3, SPON1, ZSCAN29, HIRA, ZC3HAV1, ZNF91, GPRASP2, MTBP, TAF2, ASPH, UBN2, FAM184B, CHD5, SUPT16H, MAP7, CKAP5, URGCP, TOP1, AFDN, ZNF845, IARS2, TMEM131, MYO1C, SP140L, COL1A1, EXOC4, NKTR, TNIP1, GAPDH, PPP1R12A, ILF3, UNK, CNOT1, MYO1B, USO1, SIPA1L1, CHD3, SFMBT2, ADAR, HK2, LRRC8C, KRT1, TOP2A, ATAD5, ELOA, COPA, ARID1A, PJA2, UTP14A, RRBP1, HNRNPU, HK1, MTHFD1L, USP16, EIF3B, MAP4K3, SMC1A, CCAR2, DICER1, ANKRD26, DOCK11, SPECC1L, INTS4, XPO1, MMS19, LONP1, NUCLEOLIN, PNISR, IGSF8, EIF4G1, DDX1, SF3A1, MYO1D, XRCC5, WWP2, UNC45A, GTF3C3, KIF20A, AP2A1, MLLT10, PWP2, SON, SART1, CSDE1, TNPO3, IDE, UPF1, MICAL3, SUGP2, JUP, ASPM, TSR1, SLC25A6, TENM2, SND1, ESF1, MYO5B, N4BP2, ECT2, CWF19L2, CNOT12, TPX2, HSPA4, PBRM1, IPO5, ARC, TCOF1, ACIN1, TUBGCP3, DDX23, INTS1, DIS3L2, FASN, NCBP1, RPL8, NUFIP2, PKN3, IQSEC1, UBA1, SF3B1, EFTUD2, E4F1, RBM26, PPP6R1, DNTTIP2, ETAA1, PTPN13, MED15, PPIG, SAFB, EMC1, IGHMBP2, JADE3, PRPF6, MYBBP1A, OSBPL8, DIS3, BCLAF1, MIB2, NSUN2, HNRNPA2B1, SRRT, UBE3C, AMOT, HAUS6, MCM3, TTC14, ZNF512B, RBM12B, RBM15, NAV1, RREB1, CDC5L, PRRC2B, NVL, SPICE1, NUP107, MYO1G, H2BC21, USP10, GOLIM4, INTS8, KMT2A, RPS2, KDM1A, FUBP3, CCR9, DNMT1, RIGI, MPDZ, KNTC1, HNRNPUL1, ZNF574, EXOC2, AARS2, NOP2, TANC1, NUP98, RB1, UNCX, GNL2, SH3BP4, TASOR, SCEL, FXR2, MCM4, INTS7, RBM25, MED12, NAA25, COPB2, VPS18, ZBTB10, HELZ, ZNF148, SPTAN1, AP1B1, SBF1, KRT17, MYCBP2, ANAPC1, DISC1, KRT9, ITCH, DSP, MYH10, EML3, EDC4, OCRL, SFMBT1, OR13C5, HCFC1, FUS, DBN1, RPL29, ZC3H13, EIF3CL, RBM15B, NOLC1, SLX4, DHX36, EEF2, HELLS, DSG1, RESF1, ADD1, TRPC1, REPS1, RAI14, CCDC88A, DDX3X, TTC21B, ESPL1, BCOR, XPO7, POLE, FAM193B, MYH14, TRRAP, VASH2, PCF11, NCAPG, RIPOR1, DOCK6, RBM27, HERC5, DNAJC13, NAA15, ANKHD1, TBC1D10B, DHX9, KRT6A, CTNNA1, KRI1, PAF1, LEMD3, KSR1, DLGAP5, PABPC4, WDR59, CHD1L, NOM1, HEATR1, TRIP12, ZCCHC8, VWA8, PHF3, CHERP, PUM1, RAD54B, KRT2, R3HDM1, ACTB, SETD2, ANTXRL, GTF3C2, PLXNC1, GCFC2, BCL11A, XPOT, MKI67, PTBP1, OGDH, SRSF6, NUP210, MAP7D1, ARHGEF2, SRBD1, PRPF40A, PDE4DIP, ZFAND3, KRT6B, CABIN1, DGCR8, RPL39, HNRNPK, GTF3C1, LARP1, KRT10, YLPM1, SRRM2, KIF20B, PDCD6IP, KPLCE, CAPRIN1, LIG3, DDX20, TICRR, PRKDC, CUX1, PUM2, SBK1, ALG13, SFSWAP, PRKD3, KRT5, DDB1, IRS4, ANKLE2, RPL6, DOCK7, TCAF1, SATB2, AFG2A, BCORL1, RADX, BRCA1, CDK11B, THRAP3, DNAH9, ZFC3H1, AKAP8, CLASP2, NIPBL, CCDC14, FAM120A, SMARCA4, HSP90B1, NUMA1, AP2B1, LIMA1, ZNF638, AXIN1, ENAH, MYH9, SVIL, TSPYL2, CDK5RAP2, PRKD2, HTATSF1, DDX46, NPEPPS, NOS3, MIOS, TRAP1, PRR12, DIDO1, EXOSC10, SLC4A1AP, CHAF1A, OGT, HNRNPA1, ATP2A2, RTTN, MPHOSPH8, RBM10, ZFHX4, RPL4, DHX30, EXO1, CHD2, FTSJ3, SCRIB, PATJ, CHD1, UBA52, CFAP70, EIF4G3, KRT79, AKAP1, HACD3, PAN3, PSMD1, LARP4, DDX21, MED24, CACTIN, VIRMA, XRN2, MYEF2, MRTO4, RBM12, MTREX, NOC3L, WIZ, CTCF, TTC22, EXOC1, MEIOC, CEP97, MAP7D2, PRRC2C, PTPN3, ZBBX, CSE1L, QSER1, BBX, WDR6, HRNR, WDR3, ACTN1, SNRNP200, INTS6, WWP1, IWS1, S100A9, ATXN7, SF3B3, AARS1, FLNC, RBBP6, PDCD11, HLTF, GANAB, SMARCAL1, MPRIP, ZC3H11A, ZFX, EPRS1, SFPQ, CTNND1, FLG2, COL27A1, PKP4, CEBPZ, CAD, KIF18A, MSH2, RABL6, RBMX, VPS39, EPB41L3, HSPH1, URB1, SF3B2, FBXO11, DDX10, RSBN1L, DNM2, TUBGCP2, PTBP2, HES4, HNRNPUL2, COPB1, GEMIN4, PI4KA, NOP14, ZNF711, MAP4, SRRM1, MYO6, GEN1, MPHOSPH10, THOC2, ANKRD17, GJA3, HNRNPM, TAF1L, S100A8, NEK4, GDF15, TMPO, ASCC3, SKI, CHD4, AQR, KIAA1671, HDGFL2, TTC3, HNRNPC, NUP214, CIT, CUL4B, KRT74, KANK2, ATXN2, COG1, MYO18A, ZNF281, C1orf167, GPATCH8, ZNF175, AGAP3, SAFB2, NBAS, SETD1A, ZC3H18, DHX15, NKRF, ARHGEF1, ZXDC, SUPT6H, SMTN, DLG1, XAB2, AGO3, SF1, INTS5, KHDRBS1, AMOTL1, KRT14, RACGAP1, NEMF, PARP1, MYO9B, TFIP11, GBF1, CPSF2, ZC3H7A, PRKD1, SPEN, NFXL1, CWC22, SECISBP2, BTAF1, ZNF106, RBM28, USP11, GOLGA4, DDX54, TXN, ERCC4, MATR3, TNRC6B, CLASP1, TANC2, TUBA1A, ATXN2L, SMCHD1, TOP3B, NUP205, GCN1, EME2, IGF2BP1, MCM10, ZNF629, TRIM28, ATP1A1
Column: 41598_2022_14933_MOESM11_ESM.xlsx-Proteins-Ensembl_Gene_ID
Caption: the excised bands revealed 9 phosphorylated residues on hnRNPM (Supplementary Fig. S3e, Supplementary Table **S7**)  Supplementary Table S7

Genes (631): RBM12B, ELOA, FASN, RSBN1L, PRPF40A, ZBBX, RACGAP1, NVL, ASPM, WDR6, DHX9, PSMB3, DDX23, ACTB, KRT31, PRPF6, JADE3, ARHGEF26, RIPOR1, LIG3, NKTR, CUL4B, TAF2, CHERP, DAXX, ZNF629, RREB1, RPL8, HELLS, NUP107, MYH11, PNISR, VWA8, FAM120A, HDGFL2, AP2B1, XRCC5, UNK, COG1, FLNC, AGO3, CFAP70, RRBP1, GART, MED12, DDX46, TBC1D10B, ACACA, EIF4G2, SFPQ, PSMD1, TRPC1, CAPRIN1, KRT79, NUFIP2, KIF23, ACTN4, USP10, ZNF638, CACTIN, TTC3, TTC22, TSPYL2, PHF3, XPO1, KRT5, OCRL, RBBP6, HNRNPM, MED24, TFIP11, ETAA1, GANAB, KHDRBS1, DGCR8, MYCBP2, IRS4, ANKRD26, USO1, TANC2, DDX51, NFAT5, CEP170, HNRNPL, UBN2, LARP4B, SF3B1, HNRNPC, SPON1, KDM1A, CKAP5, CCAR2, MARS1, KRT9, FLG2, XAB2, PJA2, CLASP2, TUBGCP2, ZNF845, BCORL1, FUBP3, FAM193B, ZC3H18, CHAMP1, AP2A2, UBA52, TPX2, KRT12, RBM15, RIGI, MYO1D, NAV1, DIS3, EXOC4, PPIG, TMEM131, VPS18, PDCD11, MSH2, PKN3, HNRNPUL1, KRT6A, GOLIM4, HACD3, NBAS, RBM27, EIF4G3, PLPPR1, INTS7, CWF19L2, PDE4DIP, PAPPA, VIRMA, GCFC2, AMOTL1, C1orf167, ZNF175, ANAPC1, MCM3, URB1, CAD, PUM2, GEN1, PTBP2, YTHDC1, DHX30, KRT10, SMCHD1, RBM28, NKRF, TOP1, HEATR1, DLG1, CWC22, NCBP1, RAD54B, DNAJC13, S100A8, DHX15, IQSEC1, SCRIB, TUBGCP3, RBM15B, WIZ, SMARCA4, PAF1, MPHOSPH8, KSR1, U2SURP, TMPO, AP2A1, KRT1, SH3BP4, MYO18A, UPF2, NUP210, S100A9, ZNF91, SRBD1, MKI67, E4F1, ZC3H11A, GTF3C2, SF1, ZBTB10, CSE1L, TANC1, PABPC1, CCR9, KRT14, ZFHX4, ADAR, MMS19, NAA15, WWP1, SPEN, COPB1, ZNF281, NFXL1, DIS3L2, HRNR, TNIP1, COPB2, FLNA, HELZ, AFDN, MIB2, MTREX, GBF1, CUX1, ARC, KRT17, MOV10, EXOSC10, TRIP12, SETD1A, UNCX, MAP4, AGAP3, EML3, RABL6, ZNF574, INTS4, DDX1, SAFB, BAZ2A, IGSF8, MAP4K3, NAT10, SCEL, ACIN1, ZNF106, KRT2, HNRNPK, RBM10, PARP1, INTS6, PPP1R10, CASC3, ARID1A, RBM5, RBMX, THOC2, CNOT1, RBM12, OGDH, HERC6, SFMBT1, MYOZ3, PTBP1, EFTUD2, ZNF711, MLLT10, HCFC1, ATP2A2, EMC1, PRRC2C, EIF3CL, VASH2, HLTF, KIAA1671, NAA25, USP11, CHD1, PIP, HIRA, SP140L, NEMF, PCF11, PAXBP1, ZFAND3, FBXO11, ATAD5, SF3B2, AQR, CHD2, RESF1, PPP6R1, LIMA1, EXO1, TNRC6A, IGF2BP1, SF3B3, GEMIN4, NCAPG, HSPA4, ZC3H7A, ZSCAN29, ERCC4, RPS2, PDCD6IP, CTNND1, GJA3, IPO4, ZCCHC8, OGT, POLE, SAFB2, GTF3C1, NOP2, NUMA1, XPOT, TSR1, NIPBL, DDX5, SIPA1L1, ZC3H13, CDK5RAP2, GCN1, KRT74, RB1, SATB2, SND1, PRPF8, ASPH, ZXDC, KIF20B, DDX3X, KRI1, N4BP2, BCL11A, ARHGEF2, TICRR, DDX20, CTNNA1, ABCF1, SF3A1, TTC14, ECT2, SUGP2, ANKHD1, GTF3C3, ZNF598, VPS11, CDK11B, NOC3L, RPL29, RPL39, ALG13, TRAP1, MCM4, GPATCH8, YLPM1, CLASP1, KIF18A, UBTF, ANKLE2, LARP1, SFMBT2, FAM184B, CHAF1A, TENM2, ATP1A1, PAN3, DDX10, POLR2A, BBX, RPL4, CHD4, HNRNPA2B1, MICAL3, TAF1L, AMOT, PTPN3, IWS1, FXR2, VPS39, RAI14, ANKRD17, SPECC1L, IBTK, KMT2A, GNL2, SRSF6, SLX4, KPLCE, R3HDM1, TTK, NUP214, PWP2, JUP, TCAF1, TOP2A, CEBPZ, MAP7D1, MYEF2, ZFC3H1, SUPT6H, BCLAF1, EXOC2, FTSJ3, ATXN7, NOP14, PABPC4, TNRC6B, COL27A1, ZNF148, HSP90B1, ARID2, IPO5, HK2, DDX24, IGHMBP2, ZNF512B, MPHOSPH10, TJP1, EEF2, ACTN1, THRAP3, MPRIP, KANK2, INTS1, DNM2, ADD1, CEP97, CHD5, MYO1G, PNN, MIOS, INTS8, GPRASP2, INTS5, PPP1R12A, SNRNP200, PRR12, MCM10, DDX27, NOLC1, PRKD2, SMARCAL1, DSP, EPRS1, ANTXRL, ATF6B, CCDC125, HNRNPA1, CABIN1, DOCK11, HNRNPUL2, OR13C5, HAUS6, UBE3C, HK1, USP16, KIF20A, RBM26, SETD2, RPS18, SPICE1, SVIL, BRCA1, DIDO1, UNC45A, EIF3B, EME2, PATJ, MYO5A, ARHGEF1, MAP7, TOP3B, LEMD3, SART1, MYBBP1A, RPS4X, PTPN13, AKAP8, UBA1, AP1B1, DSG1, CNOT12, QSER1, AKAP1, IARS2, TCF20, FAM120B, BCOR, MYH10, HERC5, ESPL1, SUPT16H, SLC4A1AP, AARS2, WDR3, DBN1, NUP205, DOCK6, CHD1L, ATXN2, HTATSF1, DOCK7, UTP14A, MAP7D2, BRD2, NEK4, MYO6, NSUN2, MRTO4, DICER1, CHD3, GAPDH, AFG2A, URGCP, ESF1, ATXN2L, LLGL1, LRRC8C, MLXIP, NPEPPS, EIF4G1, ZFX, COL1A1, DNMT1, MED15, DISC1, XPO7, MYO19, MYO1C, MYO1B, RTTN, MYO5B, LARP4, TRIM28, SMC1A, PUM1, MTBP, DNAH9, WDR59, DLG5, FAM120C, NUCLEOLIN, TASOR, SBK1, RBM25, INTS3, HNRNPH1, TOP3A, SON, PBRM1, PLXNC1, PRKD3, DDX17, PRRC2A, HES4, MYH9, SRRM2, CCDC88A, GDF15, XRN2, CIT, HSPH1, DNTTIP2, TTC21B, REPS1, WWP2, AXIN1, LONP1, NOS3, EPB41L3, CTCF, DDB1, CDC5L, MTHFD1L, OSBPL8, SFSWAP, TCOF1, IDE, EWSR1, HNRNPR, VARS2, SLC25A6, SRRT, PRKD1, CSDE1, CINP, ASCC3, MIB1, ATG2B, PRSS1, CPSF2, DDX54, DDX21, BTAF1, COPA, UPF1, DLGAP5, SKI, MATR3, IPO11, YEATS2, NOM1, NUP98, SRRM1, TUBA1A, KRT6B, PRRC2B, SPTAN1, MYH14, SMTN, CCDC14, BOP1, TXN, PRKDC, ILF3, TRRAP, EDC4, RPL6, GOLGA4, RFX1, ENAH, SBF1, ITCH, NCOA6, ZC3HAV1, DHX36, SECISBP2, MEIOC, MPDZ, TNPO3, FUS, MYO9B, EXOC1, H2BC21, TICAM1, RADX, AARS1, PKP4, KNTC1, HNRNPU, PI4KA, ZC3H3
Column: 41598_2022_14933_MOESM11_ESM.xlsx-Proteins-Gene_Symbol
Caption: the excised bands revealed 9 phosphorylated residues on hnRNPM (Supplementary Fig. S3e, Supplementary Table **S7**)  Supplementary Table S7

Genes (1462): ARHGAP35, ZNF318, CEP131, ANKLE2, APBB2, AMPD2, SLTM, ZNF592, SEC62, ARHGAP45, IGF2BP2, NUCLEOLIN, NCAPH2, EPN2, OGFR, PGM3, PCF11, CCNY, MOCOS, CBX3, HARS2, ARAF, SRRM1, MTA2, DMTN, GLI3, VPS13D, FASN, STIM1, MCRIP1, ATN1, PLEKHF1, PPP2R5E, DSG2, SKP1, OPTN, MRGBP, USP20, HDLBP, CCDC9B, PYM1, DDX51, ESF1, SH3PXD2B, MSH6, PTPN2, NCBP1, SPTAN1, ASAP1, DNAJC17, PRPF38A, COL17A1, RPS13, SP100, TOE1, SMTN, FLII, CNOT12, BIN1, BLOC1S3, SLK, NPM1, TOMM70, SCAF11, ZFP36L1, FYCO1, RRAS2, EFNB2, WWTR1, SRRM2, VDAC1, ANKS1A, SPINDOC, EFHD2, BCLAF1, LRCH1, EAF1, SORBS2, EDC4, EHBP1, GEMIN5, ARHGEF10, KIFAP3, LAMC2, FOSL2, CHD1, OSBPL5, CEP43, IVNS1ABP, RTN1, H1-10, BOD1L1, STAMBPL1, ATP11C, GRB10, PFAS, NUMB, UBR5, WIZ, PRRC2C, ZRANB2, ZC3HC1, PSMA3, ARHGEF11, MLLT1, CMTR1, RABGEF1, PHF6, ADD3, KCTD3, ROCK1, RPAP3, ATXN2, ADSL, UBA1, PCBP2, AFDN, MAP2K2, FOXO1, CERT1, GBF1, ITPR3, USP8, TMEM245, SLC26A6, HMGA1, RPS6KA4, LMO7, MDH1, VCPIP1, AP3B1, SON, KAT8, BUB1B, AHNAK2, CGAS, NAF1, ZC3H13, H1-5, EDC3, MTDH, TNRC6B, UTP14A, LUC7L3, YOD1, HNRNPK, AKAP11, CAVIN2, SLC66A2, SNTB2, RPS6KA1, MLLT6, NECTIN1, LARP6, RFFL, ASAP2, TP53I11, ARHGAP12, GPRIN1, NACA, FTHL17, C17orf75, FAM114A1, PTMA, PALM2AKAP2, CYBRD1, PSMF1, NHSL3, DIDO1, NHERF1, TFE3, SFSWAP, CAMKK2, EPPK1, MYH9, ISCU, PTGES3, HMGA2, MAGI3, AKAP8, PPA2, CEP170B, WDR77, NEDD1, OTUD5, RBM15B, RTKN, SMARCC1, DDX46, HDAC4, DCAF5, TTYH3, NCOA3, NSRP1, FIP1L1, RBM25, COBLL1, ANKZF1, HMGCS1, REPS1, TAOK3, ERCC6, SETX, LRRC47, TRERF1, WDR33, RASAL2, KIF5B, LIMA1, TCEAL4, BAD, CANX, ENSA, NUMA1, FBXW9, EIF5B, EML4, NADK, DSP, RABL6, MXRA7, HTATSF1, ZHX3, PTMS, FBXO42, ZMYM4, MTA1, BLTP3B, EIF3D, NSMCE4A, UTP18, ASMTL, TMCC1, HSF1, NBN, SGPP1, IQGAP1, RPL30, OSBPL8, PBXIP1, TP63, GOLGA4, OCIAD1, ARFGEF1, H1-4, PXN, TFDP1, ATRX, RUNX1, EML3, RTN3, RALBP1, MLF2, CDC42EP3, CALR, ANKRD13D, MICALL1, FCHO2, ERBIN, ARHGAP5, ARFGAP1, BACH1, RANGAP1, BBX, HEXIM2, HECTD1, EIF4ENIF1, AKAP1, BICD2, ANKRD17, DKC1, TFAP4, CUL4A, SPTBN1, FLYWCH2, SRGAP1, DNAJC1, KIAA1671, TOP2B, PRKAR2A, BRF1, SPTBN2, CARHSP1, PURB, EIF4G3, CDS1, SNX2, KAT7, SEC16A, FRMD6, MYLK, CCDC9, TRPM7, BMP2K, GNL1, GAPVD1, SH2D3A, GALNT7, SCLY, UBE2J1, PPHLN1, NIBAN2, SGTA, ERRFI1, AFF4, ILRUN, WDR26, PKP2, RBL2, WDR74, MARK2, CNGA4, PAK4, EMD, SAFB, MRM3, STMN1, RMDN3, HSPA4, CFL1, NAV2, QSOX2, PHLDB2, ABLIM1, ARHGDIA, CILP, RANBP3, PHIP, ARID4B, PLA2G4A, MAP3K4, TPD52L2, PWP1, EPHA2, MAP3K2, PHLDB1, STK3, SRSF2, INF2, GATAD2B, POLR2A, TRIP10, PTDSS1, EEF1D, DSTN, COPS3, WDR44, DNAJC2, USP6NL, DDX41, MVP, EIF4G1, MDC1, WTAP, NOP14, TRMT10A, ADNP, TOX4, SSH3, WDHD1, DYNC1LI2, ZHX1, ENTR1, RFX7, SMG1, SMG7, TUT4, BCR, CHAF1B, SSH1, SLC26A2, FLCN, CDC42BPB, RPL31, XRN2, CDK9, EPN1, FKBP15, PRKAA1, RABEP1, KRR1, CDK12, KATNA1, SRGAP2, IGF2R, EIF4B, SOS1, NSFL1C, TNC, GATAD2A, SLC20A1, CUL4B, NEXN, MAP3K7, GCFC2, DAPK1, EPS8L2, RIOK1, TMEM237, DEK, ERCC5, RNPEP, WRNIP1, NCAPG, SLC16A3, SLC39A6, SRSF5, MON1B, EPS15L1, EIF2AK4, UBAP2L, GTF3C3, CAV2, UFL1, EPS15, RICTOR, COPA, LARP7, COG5, SRSF1, PPP1R14C, CHD8, F11R, NMD3, CAVIN3, HSP90AA1, PPP1R3D, ILF3, ABL2, RRBP1, TMPO, SREK1IP1, TACC1, COPB2, GLCCI1, CHD4, CHCHD3, ABLIM3, NELFB, BCAR1, ZNF574, MACROH2A1, TMX1, CHD9, CKAP4, JPT1, CAST, RPL3, BCL9L, LTF, RPS3, HDAC2, YEATS2, TASOR, ADD1, CAP1, RPL4, UNC45A, ZC3H18, UPF1, GIGYF2, BRCA1, FMNL2, PAFAH1B2, EPB41L1, ZC3H14, HPS5, DSN1, PLEKHA6, ZFC3H1, MYBBP1A, BAZ2A, ESRRA, FYTTD1, SLITRK6, PABIR1, FNBP1L, MDN1, TMEM184B, PPP2R5A, USP14, PATL1, LRRC8A, SNCG, MIER1, RPL19, KMT2A, USP24, PTPN14, CD44, PYGO2, MAGED2, MCM2, ABI2, WDR20, DNAJC5, FLNA, IFI16, TRAF7, AKAP17A, ARHGAP32, SIPA1L1, EEF2, ARGLU1, NCOR1, ZNF800, LUZP1, LEMD2, ACACA, HSP90B1, WARS1, PPP6R3, AMOTL2, LAS1L, MECP2, ARFGEF2, APIP, KPNA2, TOP1, PGM2, COPRS, AKAP13, NFKB1, COASY, SIK3, EIF2S2, PABIR2, PARD3, DOCK7, STRIP1, TNFRSF10A, MAP1S, PRRC2A, NOP2, STIP1, FAT1, RCHY1, PTPN13, RETREG3, NRDC, CCDC86, TAGLN2, SF3B1, CD2BP2, ZC3H4, SCAF8, EIF3J, PRKAR1B, U2SURP, ADAM17, PDS5B, UBXN7, SLIRP, PEBP1, PDLIM4, ARL6IP4, AEBP2, ATP2B1, RRP1B, WNK1, DHX57, DYNC1H1, KIF15, MGME1, TNIK, NSMCE3, PHF14, HNRNPA1, SMG8, VCL, SACK1G, PNKP, WAC, KLC1, TPI1, SERBP1, LIG1, SF1, PCYT1A, TRIP12, NKAP, PLEC, NOTCH4, CDKN1A, DFFA, ITGB4, ZNF106, DLGAP5, TRIM28, MPZL1, FGD4, ZNF638, ZNF217, IRF2BPL, PLXDC2, FNBP1, CUX1, ANO6, TCOF1, TANC2, WBP4, AAK1, CNOT3, ARFGAP2, PDS5A, KIAA1143, SET, STOM, CHAF1A, DPYSL2, DTL, SUFU, NFIB, THUMPD1, RBM39, ZNF382, NSUN2, PRPSAP2, LYSMD2, PSD3, LMNB1, HDGFL2, BCL7B, AMOTL1, AAAS, SLC9A1, ZDHHC5, SP110, NDRG1, MAST4, PTBP1, SRSF6, MAP4K4, RALGAPA1, RPS6, THOC2, VDAC2, EI24, MFAP1, NEMF, MAST2, CCNK, KPNA3, LARP4B, WAPL, PFKP, PARN, RBM33, AXIN1, OSBP, NUP98, OSBPL3, LAD1, GPS1, PHRF1, PHC3, SRGAP3, MPHOSPH8, KL, S100A9, NUCKS1, CLASP1, STXBP5, PPP1R12B, SUDS3, PI4KB, C9orf40, FOSL1, SQSTM1, USP39, JPH2, NUP214, WWP2, HSPH1, HERC1, PPFIBP1, MYEF2, PDLIM2, RBM6, NUP35, BRD2, FOXK1, APTX, RBM12, TCEAL3, OSBPL11, CHD3, SRSF11, PLCH2, LRBA, CTR9, CCDC93, SORBS3, MTFR1L, GTF2F2, RNASEH1, IRF2BP1, UTP20, RPL36AL, TRAFD1, BAG4, TJAP1, CRACR2B, CLIP1, CSTF3, PSMD2, CCDC43, SEC61B, SART3, ETV6, ANP32B, PUM2, QSER1, AATF, TCEA1, C9orf78, KRT18, TBC1D4, ZNF408, TRIM3, SMC4, SASH3, IRF2BP2, WDR4, MBOAT2, ATXN2L, CAMSAP2, CENPC, TOM1L1, SYNRG, TASOR2, NSD2, PROSER2, NFIC, MON1A, HELZ, POLR3E, SLC7A5, USP7, RFTN1, ERCC6L, IRS2, DYNC1LI1, CCDC137, TOMM22, POGZ, PRKAR1A, SKIC2, RALY, IBTK, PSIP1, MAP1B, TFIP11, EBAG9, TMX2, SRSF4, SPAG9, RPS3A, GIT1, SNX17, VIM, TRIM24, EIF3A, PRKAB2, NUP93, ADRM1, CCNL1, PDE4D, RPL34, ITSN2, SIRT1, RCOR1, IRF6, EPS8, MYO18A, NOP58, SDAD1, PRPF38B, BNIP2, PTPN12, KIF14, ACSS2, TERF2IP, MAPRE3, SIPA1L3, BAIAP2L1, RPLP2, YME1L1, MATR3, RAD23B, CLCC1, DNAJB6, ARHGEF12, ARHGEF18, VPS4B, SYAP1, MRTFA, API5, HSPB1, MPRIP, UBE2E2, CAD, DGCR8, RNF14, USP40, NF1, TEX2, EPB41L4A, SF3A1, SF3B2, SPAG1, RANBP2, NAA30, CCNT2, PLEKHA7, LRRFIP1, PGAM1, ELL, BAZ1B, MASTL, ADAM9, PSME3, CAAP1, PML, PNN, THRAP3, DDX50, PALLD, SRC, ZFP36L2, XRCC1, PSD4, TAF12, RSRC2, RBM15, CARMIL1, TFAM, DTNBP1, TJP2, SRSF10, AJUBA, HMGN1, HABP4, AHCTF1, SLC20A2, CDYL, ZNF768, CEP350, TOP2A, LARP4, AKT1S1, SOX15, ZNF687, CLASP2, HP1BP3, TLN1, SLC23A2, LRRC41, FBXO38, SLC39A10, BCL2L12, STUB1, CPD, SRPK1, RPS6KB1, RBM5, TRAF2, TSC22D4, BIRC6, RBM26, MEPCE, KANSL1, ARHGEF2, POLD3, TRAPPC10, WASF2, SYNE2, XPO6, POLR1F, KHSRP, PPFIA1, SMARCAD1, MFF, DHX16, ZBTB7A, PGRMC1, KRI1, ARID1A, ANLN, NR3C1, PDCD11, EIF3G, ABCC1, INPPL1, ABCC5, GPATCH2, GTF3C1, KLC4, SNW1, XPO4, SLC1A5, TRIM29, GFPT1, BAG6, RALGAPA2, MIDEAS, LEO1, TNIP1, PPP4R2, RAVER1, DNM1L, RELCH, AP3D1, EXOC1, TMEM230, NASP, SMC3, MIA3, FXR2, SHROOM3, LYAR, CTNND1, TMF1, RAB8A, RBBP6, NELFE, ZMYND8, GPHN, RNPS1, SNRK, RPS6KA3, NOLC1, CASC3, RALGPS2, SNX29, POLE3, RING1, TICRR, CFL2, KNOP1, PBRM1, CDK7, KIAA1217, ATG9A, INTS12, BRAF, ERC1, TWIST1, ZNHIT6, NOAZFP, ADAT1, CLNS1A, JPH1, PHACTR4, SH3PXD2A, BUD13, RTN4, CAVIN1, CWC22, NHSL1, RPL24, CEP170, AKAP12, YIPF1, TBC1D15, VAPA, ZYX, MYH10, EXOC2, DBR1, TAOK1, SMG9, CIRSR, UFD1, FKBP5, ELF1, PRP4K, MCM4, SETD1A, PRRC2B, EEF2K, TAF6, PLIN3, RAB11FIP5, PAK2, CTTN, UBE2O, STRN3, H1-2, CDC25B, PAN3, ENO1, SSH2, SRPK2, SVIL, PIMREG, EIF4G2, PHKA2, CLINT1, ZC3H11A, PCM1, ELL2, FAM177A1, SMARCA2, MACF1, GTF3C2, DPM1, WDR43, TPX2, ARHGAP17, PLEKHA2, EHBP1L1, SCAMP3, CLEC16A, C19orf33, SSR3, NUDC, CSTF2T, CAP2, COPE, UNG, OBI1, HJURP, CTNNB1, TGM1, MTCL2, PKN2, ZC3H7B, PHKB, RBM17, JUNB, C12orf43, PA2G4, TNS2, NEO1, BRAP, TNRC18, HNRNPC, ACLY, HDAC1, PAK3, VAPB, PPID, TRIM16, DNAJB2, LTBP1, DDX3X, YBX1, BRD3, CCDC6, CBX1, RSL1D1, FNBP4, ESYT2, DTD1, RPS7, CAMK2D, FAM171A1, MAPT, NSD1, MYPN, KANK2, CTPS1, UBE2E3, STX12, ACIN1, MAPK1, MAP7D1, HIRIP3, SLAIN2, RABGAP1L, DCP1A, LBR, ALKBH5, LSR, PGM2L1, BAIAP2, ZCCHC8, LSM14A, DENND4C, TAB3, PARVA, MAP3K20, SNAI2, PI4K2A, MYO1C, MICALL2, NOP56, INTS13, CCAR1, BRD4, EVPL, NDRG3, PKM, EEF1B2, LRIG3, CCAR2, SETD2, SIN3A, DAB2IP, AHNAK, KIDINS220, SUGP1, CD2AP, SLC4A7, EIF2A, RABEP2, RAB12, NFKB2, LIG3, ARHGAP21, LPCAT2, ATAD1, RIOK2, PGBD3, NCOR2, RANBP10, RIN1, RFC1, SLC16A1, RNF113A, TBC1D10B, SSB, DLG5, LETM1, AP2M1, DBNL, NAB2, DDB2, PRR12, TBC1D5, DENR, NOB1, IQSEC1, ZNF609, RIPK2, HSPB2, OTUD4, PDXDC1, IWS1, PNISR, CCNYL1, YBX3, HDGF, HNRNPM, PRKAB1, STK17A, RB1, BSG, LMNB2, ARHGAP27, RPL29, RRP9, PEA15, BYSL, RIPOR1, LYN, RCC1, PLCB3, EFR3A, USP9X, CLN6, LRP1, PTS, MED1, MAP2, SLC38A2, DDX20, HDAC7, TMEM40, CAV1, SLC38A1, NMT1, DOCK5, SCRIB, STK39, SRFBP1, ANKRD54, KIF1C, UIMC1, PTPN3, STK11IP, PSMD1, PGRMC2, DCAF1, SACK1H, MED12, FAM234A, TPR, PDCD4, MINK1, ZNF185, GTSE1, SCAF4, NAV1, LAMTOR1, S100A11, ZC3HAV1, CALD1, HUWE1, MIOS, KANK1, KIF13B, TP53BP2, JADE3, ZMYM3, KAT5, TSLIG2, NAP1L4, LARP1, LPIN3, SPECC1L, TMPRSS13, SMARCC2, CPSF7, TP53BP1, CTTNBP2NL, ATF7IP, LEMD3, SH3BP2, FOXC2, YTHDC1, GCC1, KPNA4, PAPOLA, CNKSR1, BAIAP2L2, RBM10, PANK2, PIEZO1, MISP, MYCBP2, RPL27A, DDX21, SHARPIN, EPRS1, SEC31A, TGOLN2, CHAMP1, PHAX, DST, TRPS1, FANCD2, MAK16, TBC1D8B, CSNK1D, DNTTIP2, NUP155, PEX19, PCNP, NUFIP2, RPS16, SNIP1, VPS4A, VCAN, RPTOR, CHMP7, PRPF40A, CNOT2, BASP1, TACC2, NOL8, RPL26, ARK2N, ARHGEF7, MIEF1, HSPA8, NFIA, NUP188, NAA10, TTC4, RBM8A, RRM2, CD276, TAF1, PWWP2A, LMNA, MAP3K21, MKI67, TCF20, TJP1, SASH1, LIMCH1, SKA3, IRX2, TGFB1I1, TRA2A, CLN3, ZFYVE19, CLUH, ZZEF1, ARHGEF5, SUMO1, HMGB1, MORC2, LPIN1, MEF2D, SPEN, SAAL1, INPP5F, RRM2B, ABI1, DPF2, ABCF1, RPL27, INCENP, HNRNPA3, ZNF618, YAP1, SSBP3, PEX14, PPP1R7, MAP3K9, CDC42BPA, IRS1, USP15, HNRNPD, TOMM34, NDE1, USP16, POLA2, STK10, GOLIM4, TOR1AIP1, CHMP2B, CDC23, SRRT, CDK13, MICAL3, BCCIP, SNRNP200, UCK2, RAPGEF6, PLB1, DDX24, SH3BP5L, SLC6A15, SLU7, SDE2, TBC1D9B, AKT1, BABAM1, DPYSL3, MCMBP, RBM12B, EIF4EBP1, CTNNA1, PRPF3, EVA1A, PGM1, PUM1, PLEKHA5, AFAP1L2, LASP1, LGALS1, WDR70, HNRNPU, BPTF, PAK1, RAB3GAP1, ING4, TNS3, G3BP1, EXOSC9, GPATCH8, NRBF2, SRSF9, ACAP2, STT3B, BCL10, RIF1, ZC3H15, RERE, FARP1, SYMPK, NUCB1, HECA, LARP1B, NIPBL, MARCKSL1, ITPRID2, BRIP1, ATG2B, FLNB, KLC2, RPL13, LRRFIP2, TNS4, PTDSS2, MARCKS, TANC1, MAP4, TLE3, NOC2L, ATG16L1, AGPS, SACK1D, GLRX3, MTCL1, SZRD1, KIAA0930, CCDC82, SRSF7, RAF1, PPIG, PRKRA, VPS51, AGFG1, HDAC6, TRA2B, EIF2B5, SNRNP70, BAG3, SEC22B, ZBTB38, WDR11, IL1RAP, MYO9B, TMX4, ARHGEF16, GMIP, NEDD4L, UBR4, SH3KBP1, ELOA, C1orf52, TBC1D1, KCTD12, GTF2F1, RPL28, ALDOA, PELP1, NRBP1, SLC39A7, PLEKHG2, U2AF2, CDC42EP4, FOXK2, EHD2, KTN1, RAD23A, CTIF, AFTPH, SUN2, PBX2, DBN1, SCAF1, SART1, N4BP1, PFKM, SMARCA4, PPP1R12A, ADAR, PBDC1, CDS2, PITPNM3, DDX54, SMARCA5, C2CD5, HACD3, RPRD2, SERINC1
Column: 41598_2022_14933_MOESM8_ESM.xlsx-MASTL_Kinase_Assay-Gene_names
Caption: 59 peptides showing a Log2 fold increase greater than 0.5 (Fig. 2a, Supplementary Table **S4**)  Supplementary Table S4

Paper: PMC9217955 (part 1 of 2)
